Source: Rummagene, which extracts columns of genes from supplementary tables. Genes are given as human symbols even where the study used another organism, and not in the table's order.

Genes (240): DCC, PFKP, SLC18A3, PLPPR5, SERPINI1, LRRTM3, PPIC, CHRNA3, MKX, CLDN1, SLC18A2, TNFRSF11A, PTPN3, KDM7A, VGF, CHRM4, FZD8, MET, KLF10, KIT, LIG4, TSHZ3, ATP2B3, RCAN2, DTX1, CEP170B, CRHR1, NFATC1, SAMD5, HOOK1, PITX2, PODXL, AGRN, CASZ1, RTN4RL2, CNTN4, FAM124A, OCA2, HES7, KCNMB4, RSPO1, ELL2, SLC45A4, TRIM9, MAFB, PRDM6, DOK5, KCNJ3, FMN2, STAC2, PLCG2, RPS6KA6, MAPT, IRF4, SMAD7, KCNB2, RAB3A, CA2, SHOX, JUNB, NSG1, NRIP3, PPP1R14C, CELF2, ROPN1L, FGFRL1, HS3ST2, PMAIP1, EMX1, LTK, OAT, GRHL1, C1QL1, ADARB1, ENOX1, ADCYAP1R1, GPR155, DLL4, LMX1B, CDC42EP3, LIN7A, NPAS1, SFXN3, NR3C2, COQ10B, RAET1L, BEND4, INA, RORA, NFIX, SEMA3D, NRP2, DUSP5, SLC2A13, ELAVL3, USP2, PPP2R2B, SLC41A2, SLC16A10, GCA, NKX2-5, CADPS2, LFNG, ISL2, RAB3IP, IRX4, CEMIP2, NME5, IL1RAP, MAN1A1, PTCHD1, HRH3, VIPR2, PPP1R1B, CNTN1, DNER, SYT7, ST8SIA3, TRIM36, FEV, HHIP, KLF4, TUBA4A, MGAT4A, RIPOR1, SLCO3A1, RNFT1, FOS, DSEL, CHN2, NOTUM, RTN1, ANO5, PPP2R2C, RBM11, EDIL3, DSCAML1, CRABP2, B4GALNT1, GREM1, NTNG2, SLCO4A1, DPP10, BAMBI, GNG4, SLC9A3, RASEF, CD9, ITGA3, ALOX15, P2RX5, DOC2B, TBC1D8B, HEY1, NEFH, JAG1, PRDM16, LHX4, EGR3, RUNX1, PHLDA2, RDH10, SLC4A11, ANOS1, UNC5D, DSP, SLC30A3, P2RX2, ADGRG2, CDKN2B, ZDBF2, OTX2, SNX10, LRRTM1, STX3, HS6ST3, SLITRK3, CLIC6, PDE3A, IRF8, TGFB1, SGK1, CADM2, RNF182, PPP1R13B, GABRQ, CLDN6, CPLX1, CACNA1H, AFAP1L2, HCN1, SS18, EPHA5, NIBAN1, TNFRSF12A, EGR2, GSE1, KLF5, PRDM8, VENTX, TLX1, TDRD7, ERO1B, FLT1, CD207, AHR, BMAL1, RBFOX3, AK4, CACNA2D3, NETO1, ATP8B1, KCNN1, AGAP2, SHISA3, KIAA0040, NFIC, PPP4R4, CHST9, SPOCK1, ALCAM, SMARCA2, STX11, GNAO1, ROBO2, MAL2, ZIC3, B3GAT1, CXCL16, SHISA7, GRIP1, LRFN5, TFCP2L1, PARM1, ASS1, COMP, BCL11A, OLFM2, SLC7A5, STC2
Column: pone.0142991.s013.xlsx-S7_Table-Unnamed_2
Caption: List of genes specifically up-regulated in hPSC-NCCs, but not in hPSCs or hPSC-MSCs by SS18-SSX2 (>2.0 fold).(XLSX)  Click here for additional data file

Genes (121): ZFHX3, PDGFRA, HOXC9, RFX4, TP53INP1, AFF3, NEUROG2, ERBB4, DDIT4L, ATP12A, TBX3, SHISA2, NEUROG3, EPB41L3, LRRC4C, NMUR2, TBXT, PTGR3, VGLL2, PIEZO2, DUSP4, ETV5, NR2F1, DUOX2, TMEM176A, FOXB1, HOXB6, FGF14, NEUROG1, HOXD10, IRX1, ASCL1, MCTP2, DUSP6, ZNF521, HOXC13, ESRRG, WLS, MEIS2, TMEM88, USP3, HOXD13, CRIP2, IGFBP3, CA4, GABRG1, POU3F2, SOCS2, MAB21L1, SLFN5, MMP2, NELL1, HOXD11, TBX5, EVX1, FGF20, GABRB2, POU3F4, ZSWIM6, PDE10A, BCORL1, CCDC92, BMI1, LAMA4, NR2F2, TWIST1, KCNJ5, CRACR2A, ISM1, ARID5B, HOXB9, EBF2, RXRG, TFAP2A, BHLHE41, BTG2, SIX1, NRGN, HOXD1, EFNB1, EBF1, GPC5, RAI1, RFX6, RAB25, SLFN11, PAG1, TFAP2B, ZNF536, LMO3, BMP2, HOXB3, NCAN, CDH11, SNAI2, CDH10, PRTG, PCSK1, ZEB2, DLX6, EGFLAM, ENC1, PTF1A, MN1, PLXNA2, HOXA2, DSC3, MBNL3, PABPC5, TBX18, EYA1, PNMA2, MECOM, NPAS2, ZIC1, KCNV1, SIX2, OLIG3, HOXA1, PAX1, SULF1
Column: pone.0142991.s012.xlsx-S6_Table-Unnamed_2
Caption: 242/401 (60.3%) genes were up-regulated in hPSCs, hPSC-NCCs, and hPSC-MSCs, respectively (Fig 3A and **S6**)  List of genes specifically up-regulated in hPSCs, but not in hPSC-NCCs or hPSC-MSCs by SS18-SSX2 (>2.0 fold).(XLSX)  Click here for additional data file

Genes (131): ANTXR2, TBX4, ANO1, HHEX, NKX2-6, OTX1, FOXA1, DPYD, KCNJ2, MCOLN3, TRPA1, DKK1, DLX1, ZIC2, DBX1, LHX5, BARHL2, CDX2, EGR1, MLLT3, TBX15, ABCB1, HPCAL4, AJAP1, PAX9, FEZF1, PRKCB, DAB1, DIO3, ONECUT1, MSC, KLHL14, ISL1, TAFA4, NRN1, CDH20, FOXF1, LAMP5, SKAP2, PCSK2, DACH2, PAX2, TNFSF9, SIM2, EMX2, POU4F1, LHX1, SIM1, HAND2, SOX14, FGF19, JCAD, TCF21, PCDH10, TMEM132B, BARX1, FGF10, SLC7A14, TBX20, ELMOD1, HTR2C, CDKN2A, ULBP2, EPAS1, EPHA4, EOMES, ARHGAP36, CDH8, SGPP2, CBX4, FOXG1, LGR5, WT1, ZNF804A, DLX2, FZD10, GATA4, IRX3, CALB1, NR2E1, LHX9, TLX3, GDF6, OSR1, EBF3, NTN1, SPAG6, HS3ST3B1, DMBX1, PRPH, GBX2, ESAM, SIX3, AHNAK2, MAMLD1, CBLN1, NKX2-2, EN2, RBM24, NRXN3, EFEMP1, SATB2, FOXA2, MSX1, FGF9, ARHGAP20, HES1, PTGER4, NKX2-1, MNX1, NPY, DNAI3, FLRT2, MSX2, POU4F2, EFNB2, GUCY1B1, FEZF2, GATA2, C1QL4, ONECUT2, BRINP2, DACH1, MT1A, NEUROD1, SOX3, ALDH1A2, HMX2, GATA6, DGKK, FGF5
Column: pone.0142991.s010.xlsx-S4_Table-Unnamed_2
Caption: categorized into genes up-regulated in hPSCs and hPSC-NCCs, but not into those in hPSC-MSCs (**S4 Table**)  List of genes up-regulated in hPSCs and hPSC-NCCs, but not in hPSC-MSCs by SS18-SSX2 (>2.0 fold).(XLSX)  Click here for additional data file

Genes (38): CER1, ZNF860, RASL11B, IL1A, GARIN1B, MYB, PRDM14, GNA14, NANOGP8, SYT10, BST2, CAV2, ERVH48-1, MGAT4C, KCNN2, GPR176, IDO1, PLPPR5, FGF16, MFAP5, PRUNE2, AADACL3, CUZD1, OSMR, CAV1, ENTREP1, RNF125, EDN1, TRIM22, SLC16A9, ANXA1, MAMDC2, FERMT1, LEFTY1, SPTSSB, DYNAP, TM4SF18, KLHL4
Column: pone.0142991.s015.xlsx-S9_Table-Unnamed_2
Caption: in hPSCs, 133/178 (74.7%) in hPSC-NCCs, and 353/397 (88.9%) in hPSC-MSCs (Fig 3B and **S9**)  List of genes specifically down-regulated in hPSCs, but not in hPSC-NCCs or hPSC-MSCs by SS18-SSX2 (>2.0 fold).(XLSX)  Click here for additional data file

Genes (218): GAP43, DMTN, SEMA3A, LRRTM4, SORCS2, SIPA1L2, SERPINE2, ITGA6, PMEPA1, PRKAR2B, MELTF, COL15A1, SOX5, RRAGD, TNFAIP6, CADPS, TNFSF10, MMP15, EPB41L4A, STXBP6, BNIP3, GNG2, AMPH, FAM89A, TPPP, TRIM2, GSTA1, FAM20C, CALB2, CDH19, FLRT1, NEBL, IRS1, SLC12A7, CYP7B1, TRIM67, STRA6, TSPAN7, ADGRG1, PTP4A3, TLE2, ADAMTS16, NECTIN1, ADRA2C, RASSF5, GFRA3, LIMCH1, GALNT17, GPM6B, JAKMIP2, HLA-DRB3, AMOT, SLITRK6, MDGA2, EMP2, VAT1L, IKBKB, B3GALT1, KCNH1, HPD, NOG, CHN1, RADX, ASPN, XYLT1, PLP1, CXADR, DHRS3, CD200, APCDD1, TMOD2, PAPPA2, AFF2, RASSF4, KLF8, NKAIN4, BCHE, TRIB2, SLC29A4, KLHL13, GNG7, CA12, SEMA3B, CFI, KCND3, S100B, MOG, PTCH1, KCNG1, STC1, EDN1, TSPAN18, TRIM4, CADM4, PTN, PTPRU, B3GALT2, FLVCR2, SPP1, A2M, RHOU, ITGB8, FREM2, ARK2C, CRHBP, POPDC1, GRIK4, PRELP, GASK1B, ADAMTSL1, GABRA5, FRZB, OLFML2A, CRABP1, CDH15, MSTN, TLE1, ERBB3, RASL11B, PDPN, GAS7, BEND5, XKR4, ITIH5, CNIH3, NES, FHDC1, SOX2, ASIC1, KCNA2, CADM3, TMEM108, CYRIA, PDGFB, ZNF608, PTPRN, ELMO1, LIFR, SPRY2, SDC3, PAK3, SORBS1, ITPR3, TGFA, ABCB4, FXYD6, OGN, PLEKHG1, SEMA6A, CCND2, VEGFA, ACTC1, CNIH2, CLU, RAB27B, NOTCH1, ANGPTL4, PEG10, CCDC88C, SLC38A3, AZGP1, ST6GALNAC2, DDIT4, BACH2, RAPH1, SDK1, NLGN4X, KLHL4, SESN3, NTM, NFASC, ATCAY, ENPP2, ICOSLG, SEPTIN3, SOX10, IGFBP5, FRMD5, KRT81, TMEM171, ADAMTS15, PLCB1, ACAN, SPATA6, CX3CL1, EDNRB, BACE2, FST, FGF11, DRD2, CD74, CHRNA4, PTPRZ1, LSAMP, DOK6, ETV1, PORCN, MMP24, APOD, MPZ, SLC35F1, ENPP5, CPM, EGLN3, RUNX3, ANK2, TMEM92, L1CAM, GFPT2, LRRC15, TMTC2, GRIA3, ITGA9, LIPG, SCG2, CYGB, HLA-DRA, PADI2
Column: pone.0142991.s014.xlsx-S8_Table-Unnamed_2
Caption: 242/401 (60.3%) genes were up-regulated in hPSCs, hPSC-NCCs, and hPSC-MSCs, respectively (Fig 3A and S6–**S8**)  List of genes specifically up-regulated in hPSC-MSCs, but not in hPSCs or hPSC-NCCs by SS18-SSX2 (>2.0 fold).(XLSX)  Click here for additional data file

Genes (90): DYNLT5, TMSB15A, PLCD4, SEMA3A, BMF, H2AC14, TGFBI, NT5E, FABP7, RNF157, LUM, DDAH2, SLC35F1, PTX3, ANKRD44, SLC7A8, ADAM12, ANGPT1, MMRN1, RGS5, RFTN2, CDT1, PLP1, ZNF880, ABCG2, LRRN3, LPAR6, CLEC1A, SRPX2, BMPR1B, PCDHB15, H2AC13, CCDC69, ACBD7, PREX2, ZNF700, COL1A2, ZNF572, LPAR1, H2AC16, H2AC4, RIPOR2, IGFBPL1, SORL1, OSBPL10, PLAT, ENPP2, H1-3, FRMD3, DCN, TAGLN3, TMPO, BCAT1, IGFBP5, GJA1, PTCH2, ENC1, ATP1A2, MND1, EDN3, SPON1, PTPRZ1, PDGFRB, APOLD1, CAT, TRIL, CA14, C21orf58, H3C7, ARHGAP28, PTN, VEGFD, INKA1, CDK10, JADE1, ZNF528, PKDCC, SPSB4, DAPK2, MAPK10, H4C1, A2M, GAS2, IFI16, ZNF844, ZNF519, ADAMTS15, TMEM119, OLFML3, ZNF799
Column: pone.0142991.s016.xlsx-S10_Table-Unnamed_2
Caption: List of genes specifically down-regulated in hPSC-NCCs, but not in hPSCs or hPSC-MSCs by SS18-SSX2 (>2.0 fold).(XLSX)  Click here for additional data file

Genes (285): SKA1, MYOZ1, VEPH1, NEIL3, ADAMTS6, LTBP1, DLC1, CDK1, NDC80, LRRC32, TNS1, HMGCS1, MAB21L2, AGTR1, ADAMTS3, CCDC81, PDE10A, MAP3K20, CCNA2, BUB1, POSTN, MYO1D, CMKLR2, LRP5, KIF20B, PIEZO2, ZDHHC2, KRT18, ADAM23, CFH, CALHM2, GAS2L3, HEY2, DKK2, ELOVL2, TRIM62, RGS4, SIX2, PWWP3B, NCAPH, SPTLC3, DKK1, ABCA3, SEMA5A, CCNE2, MKI67, ORC6, CDC6, RAVER2, FGF1, HASPIN, MET, FIBIN, MLKL, EPHA5, TEK, MGP, H3C11, IRAG1, DGKI, NEK2, EPGN, SGMS2, WDR76, ELN, NALCN, AURKA, DNA2, MGAM, CASP4, CENPI, MFSD6, MTFR2, CDH3, SHCBP1, OLFML1, GALNT5, SERPINF1, KNL1, NID2, ARHGAP11A, CSRP1, C6orf132, PRRX1, TMEM40, H4C13, CDK15, HTRA1, SLFN11, PRSS35, ANK3, ITGBL1, S100A3, DNER, PALMD, CDC20, CCDC190, PTGIS, ESCO2, KIF15, PEAR1, NCF2, ANLN, UBA7, TOP2A, CCDC125, MYBL2, LMOD1, ARHGAP24, SMC4, AURKB, TPX2, STING1, FBLN5, SQOR, KCNMB1, TCF19, ARHGAP11B, MTARC2, TRIM59, ABI3BP, PHKA1, DTL, PDGFRL, VAMP8, HS3ST3B1, SYT14, TFAP2B, CDC25A, DSC3, SYT16, POLE2, OLR1, ST6GAL2, DIAPH3, GMNN, MCM10, PLAU, SIX1, ATP8B1, KIF4A, FBN2, SGO1, NUF2, CLSPN, DDR2, RAD51, SLC22A3, RAD51AP1, HJURP, TK1, SRGN, EMILIN1, FDPS, MPP7, SLC20A2, CKAP2L, APBB1IP, NXF3, EBF1, AP1S3, KRT8, SERTAD4, PLAC8, ROR1, LMCD1, ICAM1, COL12A1, CENPK, KIF18A, CDC45, KRT7, CENPF, HMGB2, TLL1, FAP, TENM2, CCNB2, HMMR, PRC1, ASF1B, GSTT1, QPCT, FGF5, PLK1, TM4SF1, RRM2, LTBR, FBXO5, CENPE, SPC25, LMNB1, FAR2, FANCB, EREG, CALHM5, LGALSL, NTN4, TYMS, INHBA, DOCK10, KIF14, ATAD2, TSPAN2, TCIRG1, NFIA, ENTPD1, PLA2R1, STARD4, PPFIBP2, CHSY3, ITGA8, CEMIP, GPR21, WEE1, H3C2, MICB, PCDH18, RTL3, PDE3A, MYOCD, IL4R, STIL, SULF1, MEDAG, GRAMD2B, PCDH7, PLK4, CENPV, PDLIM3, PDCD1LG2, TRAF5, HAPLN1, IFITM2, TPCN1, DLGAP5, MSC, FEN1, TMEM217, CDCA8, PBK, PAPSS2, GPNMB, CABLES1, NPR3, C1orf54, DAPK1, TBX18, SFXN2, LMO7, KIF23, FADS2, DDIAS, KIF11, VEGFC, H2BC14, NUSAP1, ARHGAP29, MYL4, GINS1, ST3GAL5, SYNJ2, S100A4, FAM169A, MEIS2, EDNRA, BRIP1, TLR4, CACNB4, CENPU, EXO1, TCEA3, BEX1, PLEKHH2, DACT1, CD248, CEP55, LRRC17, CDK14, PCDH10, HAS2, COPZ2, FOXM1, ST6GALNAC5, PTGS2
Column: pone.0142991.s017.xlsx-S11_Table-Unnamed_2
Caption: in hPSCs, 133/178 (74.7%) in hPSC-NCCs, and 353/397 (88.9%) in hPSC-MSCs (Fig 3B and S9–**S11**)  List of genes specifically down-regulated in hPSC-MSCs, but not in hPSCs or hPSC-NCCs by SS18-SSX2 (>2.0 fold).(XLSX)  Click here for additional data file

Paper: PMC4646489
